Paper: PMC9587261
Source: Rummagene, which extracts columns of genes from supplementary tables. Genes are given as human symbols even where the study used another organism, and not in the table's order.

Column: 41467_2022_34011_MOESM13_ESM.xlsx-Supplementary_Data_10-Unnamed_1
Caption: like that used for classifying stromal and immune cells (Fig. 6b, c, Supplementary Data **10**)  Supplementary Data 10
Genes (13): EPAS1, FH, H3-3A, HRAS, MAML3, MAX, NF1, RET, SDHA, SDHB, SDHD, TMEM127, VHL

Column: 41467_2022_34011_MOESM6_ESM.xlsx-Supplementary_Data_3-Unnamed_11; 41467_2022_34011_MOESM7_ESM.xlsx-Supplementary_Data_4-Unnamed_1
Caption: snRNA-seq data with a large compendium of published microarray and RNA-seq data (n = 7**3**)  Supplementary Data 3
Genes (21): BRAF, CSDE1, EGLN1, EPAS1, FH, H3-3A, HRAS, IDH1, KIF1B, MAML3, MAX, NF1, NGFR, RET, SDHA, SDHB, SDHC, SDHD, SETD2, TMEM127, VHL

Column: 41467_2022_34011_MOESM4_ESM.xlsx-Supplementary_Data_1-Unnamed_1
Caption: droplet-based snRNA-seq to 32 frozen tumors or healthy normal adrenal medulla (NAM) tissues (Fig. **1**)  Supplementary Data 1
Genes (12): EPAS1, FH, H3-3A, HRAS, MAX, NF1, RET, SDHA, SDHB, SDHD, TMEM127, VHL

Column: 41467_2022_34011_MOESM14_ESM.xlsx-Supplementary_Data_11-Unnamed_1
Caption: for NEO cells was plotted pooling cells by PCPG subtype (Fig. 6d, Supplementary Data **11**)  Supplementary Data 11
Genes (1161): ABAT, ABCA8, ABCB1, ABCC5, ABCD3, ABTB3, ACSS3, ACTB, ADAM12, ADAM22, ADAM23, ADAMTS19, ADAMTS2, ADAMTS6, ADAMTS9, ADAMTSL1, ADARB1, ADGRB3, ADGRG6, ADGRL2, ADGRV1, ADM, AFAP1L2, AFF1, AFF2, AFF3, AFF4, AFG2A, AGAP3, AGBL4, AGTPBP1, AHI1, AHR, AKAP13, AKAP6, ALDH1A1, ALG13, ALK, AMPD2, ANK2, ANK3, ANKFN1, ANKH, ANKRD11, ANKRD44, ANKRD50, ANKS1B, ANKUB1, ANLN, ANO4, ANO6, ANTXR1, ANXA2, APCDD1L, APOC1, APOE, APOLD1, APP, ARAP2, ARC, ARFGEF3, ARHGAP10, ARHGAP11A, ARHGAP11B, ARHGAP15, ARHGAP31, ARHGAP42, ARHGAP5, ARHGEF10, ARHGEF12, ARHGEF26, ARHGEF28, ARHGEF35, ARIH1, ARL17B, ARNT2, ASAP2, ASCL1, ASIC2, ASPM, ASTN1, ASTN2, ATAD2, ATAD5, ATF7IP2, ATP11A, ATP1B3, ATP2B1, ATP6V0A1, ATP8A1, ATRNL1, AURKB, B2M, B4GALT6, BACH1, BARD1, BASP1, BCAR3, BCAS2, BCHE, BCL11A, BCL2, BCL2L14, BCOR, BEGAIN, BICC1, BLM, BMP7, BMPR1B, BNC2, BRCA1, BRCA2, BRINP1, BRIP1, BTAF1, BTBD9, BTG2, BUB1, BUB1B, C21orf58, C3orf70, CACHD1, CACNA1C, CACNA1D, CACNA2D1, CACNA2D3, CACNB2, CACNG4, CADM2, CADPS, CADPS2, CALD1, CAMK1D, CAMK2D, CAMK4, CARTPT, CCBE1, CCDC14, CCDC150, CCDC171, CCDC18, CCDC68, CCND1, CCNF, CCSER1, CD44, CDC14A, CDC14B, CDC25C, CDC42EP3, CDC73, CDCA2, CDH12, CDH13, CDH18, CDH19, CDH6, CDH7, CDH8, CDH9, CDK1, CDK14, CDK18, CDK5RAP2, CDKN1C, CELF2, CELF3, CEMIP2, CENPE, CENPF, CENPI, CENPK, CENPP, CENPU, CEP112, CEP126, CEP128, CEP135, CEP152, CEP192, CEP70, CFAP46, CHAF1A, CHD7, CHGA, CHGB, CHL1, CHN2, CHORDC1, CHRM3, CHRNA3, CHRNA7, CHST11, CHST15, CHST8, CHST9, CIMIP2B, CIP2A, CIT, CKAP2, CKAP5, CLASP1, CLCN5, CLSPN, CMIP, CMSS1, CNKSR2, CNN3, CNTLN, CNTN3, CNTN4, CNTN5, CNTN6, CNTNAP2, CNTNAP3, CNTNAP5, COL11A1, COL18A1, COL19A1, COL1A1, COL1A2, COL20A1, COL23A1, COL25A1, COL2A1, COL4A1, COL4A2, COL5A1, COL5A2, COL9A3, CPAP, CPEB4, CPED1, CPLX1, CPNE8, CREB3L2, CREB5, CREM, CRISPLD1, CSGALNACT1, CSMD1, CSMD2, CSMD3, CSNK1A1, CTDSPL, CTNNA2, CTNNA3, CTNNAL1, CTNND2, CTTNBP2, CUX1, CUX2, CYB561, CYCS, CYP11A1, CYP11B1, CYP17A1, CYP21A2, CYP27C1, CYP7B1, CYTH3, DAAM2, DAB1, DACH2, DBH, DCC, DCX, DDAH1, DDC, DENND2B, DEPDC1B, DGKB, DGKD, DGKH, DIAPH3, DIP2B, DIPK1A, DISC1, DLC1, DLEU7, DLG2, DLGAP1, DLGAP5, DLK1, DMD, DNA2, DNAH14, DNAJA4, DNAJB1, DNAJB6, DNAJC1, DOCK1, DOCK10, DOCK3, DOCK4, DOCK5, DOK6, DPP10, DPP6, DPY19L3, DPYD, DSCAML1, DST, DTL, DTNA, DUSP2, DUSP4, DYNC1I1, E2F3, EBF1, ECEL1, ECT2, EDNRB, EFCAB11, EFNB2, EFR3B, EGFLAM, EIF2AK3, EIF4A2, EIF4A3, ELAVL2, ELAVL4, ELF1, ELL2, ELMO1, ELOVL5, EML4, EML5, EML6, EMP2, ENC1, ENOX1, EPAS1, EPB41L2, EPB41L3, EPB41L4B, EPHA5, EPHA6, EPHA7, EPS8, ERBB3, ERBB4, ERBIN, ERO1A, ESR2, ESYT2, ETS1, ETV6, EVI5, EYA1, EYA4, EZH2, FAM107B, FAM135B, FAM13A, FAM163A, FAM168A, FAM3C, FANCA, FANCB, FANCC, FANCD2, FANCI, FAT3, FAU, FBN1, FBN2, FBN3, FBXL7, FDX1, FGD4, FGF13, FGF14, FGFR1, FHDC1, FHIP1A, FIGN, FILIP1L, FKBP10, FKBP5, FLNA, FMN1, FMN2, FNDC3A, FNDC3B, FNDC5, FOLH1, FOS, FOSL2, FOXK2, FOXO1, FOXP2, FRAS1, FREM1, FREM2, FRMD3, FRMD4A, FRMD5, FRMD6, FSTL4, FUT9, G2E3, GAB1, GAB2, GAL, GALNT10, GALNT17, GALNT18, GALNTL6, GAP43, GAREM1, GARNL3, GAS2L3, GAS7, GATA2, GCH1, GEM, GFRA1, GGCX, GINS1, GINS3, GLCCI1, GLCE, GLI3, GLRA2, GLYATL2, GNA14, GNAS, GNB1, GPC3, GPC6, GPI, GPM6B, GPR137C, GPR139, GPR158, GPSM2, GREB1L, GRIA1, GRIA4, GRID1, GRID2, GRIK2, GRIK3, GRIN2B, GRK3, GRK5, GRM7, GRM8, GSN, GTSE1, GUK1, GULP1, H2AC6, H3-3B, H4C3, HACD3, HAND2, HBA1, HBA2, HBG1, HBG2, HDAC4, HDAC5, HDAC9, HEATR5A, HECW1, HELLS, HES4, HIF1A, HIF3A, HIVEP1, HK2, HMCN1, HMGA2, HMGB2, HOMER1, HOXB3, HOXD3, HP1BP3, HS3ST2, HS3ST4, HS3ST5, HS6ST3, HSP90AA1, HSP90B1, HSPA12A, HSPA1A, HSPA1B, HSPA5, HSPG2, HSPH1, HTATSF1, HTR1E, HUNK, HYCC1, ICA1, ID3, ID4, IFRD1, IGF2BP2, IGFBP7, IGSF11, IL1RAP, IL1RAPL1, IL1RAPL2, IL7, IMMP2L, INPP4B, INPP5A, INSC, INSM1, IQGAP3, IQSEC3, IRS2, ISL1, ITGA1, ITGA2, ITGA4, ITGA6, ITGAV, ITGB3BP, ITGB5, ITPK1, ITPR2, ITPRID2, JPH4, JUN, JUNB, JUND, KANK1, KAT2B, KCNB2, KCND2, KCND3, KCNH1, KCNH5, KCNH8, KCNIP1, KCNIP4, KCNJ6, KCNK10, KCNK2, KCNK9, KCNMA1, KCNMB2, KCNMB4, KCNQ1, KCNQ3, KCNQ5, KCNT2, KCTD16, KCTD20, KHDRBS2, KHDRBS3, KIAA1217, KIAA1755, KIF11, KIF13A, KIF13B, KIF14, KIF15, KIF18A, KIF18B, KIF20B, KIF21A, KIF23, KIF26B, KIF2C, KIF4A, KIFC1, KIRREL1, KIRREL3, KL, KLF12, KLF7, KLHL29, KNL1, KNTC1, KPNA2, KSR2, LAMA2, LAMA3, LAMA4, LAMB1, LAMC1, LARGE1, LDLR, LGI4, LGR4, LHFPL2, LIG1, LIMA1, LIMD1, LINGO2, LMNB1, LMO3, LMO4, LONRF2, LOXL2, LPCAT2, LPL, LPP, LRCH1, LRCH3, LRFN2, LRMDA, LRP4, LRP6, LRRC63, LRRC7, LRRTM4, LRTM1, LSAMP, LTBP1, LUZP2, LYN, LZTS1, MAGI1, MAML2, MAP1B, MAP2K1, MAP3K1, MAP4K4, MAP4K5, MAP7, MAPK4, MAPRE2, MAPT, MARCKS, MAT2A, MB21D2, MBD5, MCAM, MCF2L, MCM10, MDFIC, MED12L, MEF2C, MEGF10, MEGF9, MEIS1, MEIS2, MELK, MEST, METRN, MGAT4C, MICAL3, MICU2, MID1, MIDN, MIS18BP1, MKI67, MMP16, MMP17, MMS22L, MOB3B, MOXD1, MPHOSPH9, MPZ, MSI2, MSMO1, MT2A, MTBP, MTCL1, MTUS1, MVB12B, MXD3, MYBL1, MYO10, N4BP2L2, NAALADL2, NALCN, NALF1, NARS2, NAV2, NCALD, NCAM2, NCAPD2, NCAPD3, NCAPG, NCAPG2, NCKAP5, NCOA7, NCOR2, NCS1, NDC80, NDE1, NDRG1, NDRG4, NEBL, NECTIN1, NEFM, NEGR1, NELFCD, NELL1, NELL2, NFIA, NGFR, NGLY1, NHS, NID1, NKAIN2, NKAIN3, NLGN1, NLGN4X, NOD1, NOL4, NOTCH1, NOTCH2, NOX4, NPAS3, NPR3, NR2F2, NR3C1, NR4A1, NR4A2, NR4A3, NR6A1, NREP, NRG1, NRIP1, NRP2, NRXN1, NRXN3, NSD2, NTM, NTNG1, NUCKS1, NUDT4, NUF2, NUSAP1, NXN, NXPH1, OAF, OLFM3, OLFML2A, OPCML, OSBPL10, OSBPL1A, OXR1, P3H2, P4HA1, PACRG, PACSIN2, PAG1, PAK3, PALLD, PAM, PAPSS2, PARD3, PARD3B, PARPBP, PATJ, PBK, PBX3, PCBP3, PCDH11X, PCDH11Y, PCDH15, PCDH17, PCDH7, PCDH9, PCSK1N, PCSK2, PCSK5, PCSK6, PDE10A, PDE3A, PDE3B, PDE4B, PDE4D, PDE4DIP, PDE7B, PDS5B, PDZD2, PDZRN3, PDZRN4, PEAK1, PENK, PER1, PGCKA1, PHACTR1, PHLDB1, PHLDB2, PHLPP1, PIF1, PIK3R1, PIK3R3, PITPNA, PKD2, PKIA, PKNOX2, PKP4, PLA2G4A, PLAT, PLCB4, PLCE1, PLEKHA4, PLEKHG1, PLP1, PLPP1, PLS3, PLXDC2, PLXNA2, PLXNA4, PLXNC1, PMEPA1, PMP22, PNMT, POLA1, POLE, POLQ, POLR2F, PON2, POSTN, PPFIBP1, PPM1E, PPP1R16B, PPP2R2B, PRAG1, PRC1, PRDM16, PRELID2, PREX1, PRICKLE1, PRICKLE2, PRIM2, PRIMA1, PRKCA, PRKCE, PRKD1, PRKG1, PRKN, PRMT9, PRPH, PRR16, PRUNE2, PTCHD4, PTGES3, PTK2, PTN, PTPN12, PTPN13, PTPN14, PTPRD, PTPRG, PTPRJ, PTPRM, PTPRN, PTPRN2, PTPRR, PTPRZ1, QKI, QTMAN, RAB22A, RACGAP1, RAD18, RAD51AP1, RAD51B, RAD54B, RAI14, RALGAPA1, RALGPS2, RALYL, RAMP1, RANBP2, RAP1A, RAP1GAP2, RAP1GDS1, RAPGEF2, RARB, RASGEF1C, RASSF4, RBFOX1, RBL1, RBM47, RBMS1, RBMS2, RBMS3, RBPMS, RCBTB2, RETREG1, RFC3, RFTN2, RGCC, RGL1, RGS3, RGS4, RGS7, RHOJ, RNF13, RNF130, RNF19A, ROBO1, ROBO2, ROR1, RORA, RPL13A, RPL23A, RPL27A, RPL31, RPL34, RPL35, RPL36, RPL37A, RPL7, RPLP2, RPS12, RPS15A, RPS18, RPS20, RPS23, RPS27A, RPS5, RRM2, RTKN2, RTN1, RTTN, RUNDC3B, RYR2, S100B, SAMD11, SAMD4A, SAMD5, SAMHD1, SASH1, SCARB1, SCG2, SCLT1, SCN2A, SCN3A, SCN7A, SCN9A, SDK1, SDK2, SEMA3C, SEMA6D, SEZ6L, SFMBT2, SFSWAP, SGIP1, SGO1, SGO2, SH3BP5, SH3D19, SH3KBP1, SH3RF3, SHANK2, SHC4, SHD, SHISA9, SHROOM3, SIDT1, SIK1, SIK2, SIK3, SIPA1L1, SIPA1L2, SKA2, SLC18A1, SLC18A2, SLC24A2, SLC2A1, SLC2A3, SLC35F1, SLC35F3, SLC38A1, SLC39A14, SLC44A5, SLC4A8, SLC6A2, SLC7A5, SLC8A1, SLC8A3, SLCO3A1, SLIT2, SLIT3, SLITRK6, SMC2, SMC4, SMC6, SNAP91, SNCA, SNCG, SNTB1, SNX25, SOBP, SORBS1, SORBS2, SORCS1, SORCS2, SORCS3, SOX10, SOX13, SOX5, SOX6, SPARC, SPATA6, SPC25, SPOCK3, SPRED1, SPRY4, SPTBN1, SRGAP2, SRGAP3, SSH1, ST18, ST6GAL1, ST6GALNAC3, ST6GALNAC5, ST8SIA1, ST8SIA4, ST8SIA5, STAC, STAR, STARD13, STAT3, STIL, STK3, STK32B, STK33, STMN1, STMN2, STMN4, STOX2, STRA6, STXBP5L, STXBP6, SUCLG2, SULT2A1, SURF4, SUSD4, SV2C, SVIL, SYN3, SYNE2, SYNJ1, SYNPO2, SYNPR, SYP, SYTL4, TACC3, TANC1, TANC2, TAOK3, TBL1X, TBX2, TBX20, TCERG1L, TCF4, TCF7L1, TCF7L2, TEAD1, TENM1, TENM3, TENM4, TENT5A, TFAP2B, TFDP2, TFRC, TGFB2, TGFBR2, TGFBR3, TH, TIMP3, TIPARP, TLE4, TLN2, TLX2, TMC2, TMEFF2, TMEM117, TMEM131L, TMEM132B, TMEM132C, TMEM132D, TMEM184C, TMEM51, TMOD1, TMPO, TMSB4X, TMTC2, TNIK, TNR, TNS1, TNS3, TNXB, TOM1L2, TOP2A, TOX, TOX3, TPM1, TPX2, TRAPPC9, TRIM2, TRPM3, TRPS1, TSPAN11, TTC39C, TTL, TTYH1, TUBA1A, TUBA1B, TUBB2B, TXNIP, UACA, UBL3, UCHL1, UNC13A, UNC5C, UNC5D, USP25, USP36, USP53, UST, UTRN, VAT1L, VAV2, VCAN, VCL, VEGFA, VGF, VGLL3, VIM, VPS13C, VPS37B, VRK1, VSTM2L, VWA8, VWDE, WDHD1, WDPCP, WDR45B, WIPF1, WLS, WWTR1, XKR4, XPR1, XRCC4, XYLT1, YAP1, ZBTB16, ZC2HC1A, ZC3H12C, ZDBF2, ZDHHC14, ZEB2, ZFHX3, ZFP36L1, ZGRF1, ZMAT4, ZMIZ1, ZNF331, ZNF367, ZNF385D, ZNF521, ZNF536, ZNF730, ZNF804A, ZNF804B
